Source: Rummagene, which extracts columns of genes from supplementary tables. Genes are given as human symbols even where the study used another organism, and not in the table's order.

Genes (1504): FGFR4 SGK1 CHD6 ZNF497 GOLGB1 CEACAM1 GALNT10 ZNF425 DYSF GIMAP4 CCNH MFSD11 RAMP1 IFI27L2 SAMD13 EAF2 EHBP1 STEAP4 ADISSP KREMEN1 RXFP1 DUSP22 NRXN3 EPB41L3 LRP1B PITX1 DHCR7 ZNF697 PTK2 TSPAN1 CBR4 PALM TMBIM1 SFTA2 MSX1 OFD1 PLK1 HAND2 PAEP TF C7orf57 ARSD CYP3A5 ACRBP TEX15 PCDH7 SETX DDX43 PAPSS1 FOXA3 SPDEF ZNF185 BCL3 HERPUD1 SLC24A3 MDFIC BANK1 SLC22A5 GLIS2 FAM124B ALPL GLIPR2 CEP152 VAV3 MKX PLAGL2 NAV2 MYO5B ADARB1 ZFP92 RIMKLA OR7A10 MEF2A TMUB2 MS4A6A PILRA HPN LARP6 ADAP1 PAM TMEM92 CD163L1 HEMGN GPX4 BDH1 KCNG1 CASP4 MAP1LC3C KBTBD11 POLR3G HIVEP2 CSF1 EMILIN1 FZD5 GADD45A ADAMTS9 MACROD2 C2CD4A ANK3 IDI1 NKPD1 ARL4D ZNF597 AIMP1 GLUL HIGD1B NUDT11 SNAPC3 SLC29A2 MUC1 TFPI2 SORBS2 SALL1 HLA-DRA NSMCE2 SLC15A4 SCRG1 TSPAN4 ID4 PGAP2 MAOA PITPNM3 NR3C2 RRAS2 REEP6 TNFRSF11B ALPK2 PPP1R9A KIT SLC45A3 NANOG GXYLT2 EN2 CDC42EP1 SLC16A5 RPS23 DNAJC12 MAPK12 ASGR2 SORT1 MREG STX18 DLGAP1 FAM120B CLDN10 PGR DLG5 CYP4V2 TMEM141 WFS1 RALB C3 DRC9 RTN4IP1 ESR1 MMP26 PPA2 ARL9 RARRES1 VPS37A AGTRAP ANKRD55 F7 CCM2 SLC41A1 SLC39A14 TM7SF2 FLII RAB11FIP4 GLIS3 CRAT FERMT2 BARD1 TYMP AP3M1 SLC37A3 SPOCD1 CDC50B TMEM86A IYD HOXB7 TINAGL1 HTRA2 BRCA2 APLP2 BCKDHB ELF3 ARHGAP9 HORMAD2 TM4SF18 NDN PLA2G4F WWC3 TNS1 TET2 NFE2 POP7 BAG5 LIX1 FBLN2 PPP1R14C RPH3AL SH3BGRL2 HIF1AN PIP4K2C GALNTL5 GPBAR1 TNFAIP3 FZD1 RHOBTB3 FGF5 NTN4 PLCXD1 WFDC5 LCP2 ARRDC4 NTS ABCC6 ACTG2 CTH RASSF7 NUPR1 IFI35 TCN1 COTL1 EYA1 PRSS1 VPS37B TFB1M MPZL2 PLEKHF2 FOSL1 ITGA4 EHD2 MSX2 LILRA2 IL2RB GRIA3 RAB33B TTC22 CYP2A7 GIMAP2 PTPRR NLRP5 DUSP5 ANAPC4 FAM185A CATSPERB ZNF436 OSBPL5 APOA1 FGG SGPP2 DACT2 PPA1 FERMT3 CDC42SE2 SMTN SSX1 CHRM4 CLDN3 IDH1 NUDT1 TSHZ3 KIF12 AFP LMBRD2 MYL9 ITGA6 ARHGAP32 FRMD4B TFPI OTUD6B FOLR2 PIWIL2 UBA6 TAGAP RHAG GATA2 LHX8 CDYL2 SOD2 GYG1 NKX2-2 ERMP1 SLAIN1 ZNF34 ZBTB7B ARV1 FGD4 VEGFA CLASP2 HGD NRCAM EPHX1 LITAF FMNL2 RIGI PROS1 NT5E PXK SLC4A7 SLC9D1 COL1A2 HKDC1 SLC44A1 TSPAN7 SLC26A4 MAP2K3 CYBRD1 TNFRSF8 SPSB1 ZNF414 DHRS11 RBM38 QPRT TMEM140 FRAT2 CDC14B GSR CTSE POPDC1 SLC14A1 CDS1 TSPAN13 FBXO28 IRF1 GOLGA5 CPXM1 CSRP2 IER5 FBXL17 HEY1 GNPDA1 HS3ST3A1 CILP MAN2B2 RBMS2 DCDC2 GPR3 C5AR1 DYDC2 TMEM80 AP1S1 IGFBP4 FRYL FABP7 MEIS1 TIMP2 RAI2 ELOVL5 XPR1 SLC44A4 COLEC11 IKZF2 HOOK1 HTRA1 PLD5 C1orf162 CD300C HBZ PABPC1L RAB15 COL23A1 FAT1 RAB4A GGCT RUFY2 SMOC2 SRP14 NUDT19 C2orf15 FHL2 LRRN4CL TMEM150C PDXDC1 ARFGAP1 RYR3 CD69 TBC1D16 TLE3 SYTL2 EDN3 CD81 SERPINE2 ABCG1 SCGB1D2 ST6GALNAC6 VSIG4 HLA-A C1orf198 MID2 AFG2B RNF144A SCRN2 MUC16 PIKFYVE ENTREP1 TXNRD1 KCMF1 ULK4 SHISA2 SIDT1 MDH1B SOX17 FBLN5 EMCN CCDC92 SLC25A29 SLC35A3 C1RL SULF1 APCDD1L CNKSR3 ARAP2 TIGD3 ZNF836 TIMP3 CCDC121 ASS1 REPS2 GPR160 KIF21B CAPN8 SGCD PIGR FGB NAPEPLD UBE2D2 PDZRN3 TM7SF3 ADAM23 EPHB3 IL31RA TPD52L1 WNT5B CAPN6 RDH10 TSTD1 SOCS3 GNLY NCAPG2 PRR15 MAP1A RHOD MAGEA6 TMEM9B GLB1 NEBL NME4 CA9 AK7 VAMP2 PPID LLGL2 HLA-DOB SSTR1 SNX30 ACSL5 MYADM TST PGM5 THBS2 PTGS2 TMC5 MEGF10 CASP1 TMSB10 SCG2 MRPS2 FAM177A1 COMP ADK DENND1B NACC2 MKRN1 ANG KBTBD3 TMEM101 TMEM131 MGP GAL3ST1 SLC6A12 KCNV2 FNDC3B CELSR1 LGR4 TRPS1 TNF CCND3 AGPS ENPP4 ZCCHC24 DSTN RNF152 ZNF280B SLC41A2 MERTK TRIM2 PHF19 GRIK1 EPN3 HCK ERMAP MAPK13 GAA LAMA2 TMOD2 LYAR PHB1 FTCD ST6GALNAC1 SLC15A2 DPPA4 RNF31 DEAF1 USP53 SPON1 LTBR HOPX SELL CGRRF1 FRAS1 RHOU ZNF814 COL6A6 NLRC5 GORASP1 TMEM51 ERN1 ENOPH1 ACADL UROC1 SMARCD3 SPI1 OPRK1 MMP7 DBP ZNF442 C1R CTSW CD248 SNTB1 OAZ3 PDGFRA GOLPH3 OAS2 SLC22A4 DOK1 DLX6 CMYA5 HOXB5 MAGI3 ZNF589 ANXA3 TC2N ASB9 EMX2 RNF217 USP9Y PLA2G15 EPHA1 CNTNAP2 SLIT2 JDP2 HOXB6 CD33 PERP FBXL22 GPX3 ZNF776 C1orf116 TUBB6 CRB3 EFNA1 TOX3 ME3 SLC43A3 ADAM22 AKAP19 SERPING1 SLC24A4 DENND2C PPFIA2 GNG11 DGKD VGF RIPK3 GRAMD1C SOX5 EEIG1 CCDC80 MXD1 LIMS1 IRX1 CTBP2 LRRC1 RSBN1 LYPLAL1 TGFBR2 DTNB GP2 CTNNBIP1 ADA GATA3 GGT5 SERPINC1 MITF ORAI2 GMPR APLNR PHYHD1 MYD88 ROR2 TIMM44 PINX1 ZNF750 PEX11G SIAE OCIAD2 MCF2L DFFB PHLDB2 GJB6 IL20RA FNDC4 MIA2 TSPAN11 RTP4 BTK L3MBTL4 PPT1 MADCAM1 LAMB3 ATP6V1A FAM53B PHGDH GLYATL2 SCML1 C6orf58 NFIB DNAH14 PICK1 TTC39C HSD3B7 EMP3 SLC35B3 SLC16A7 PELI1 CLNK ADRA2A HHEX PGBD2 TLR3 FBLN1 GABRA2 HOXB3 TGM2 SLC35F2 GPR141 NANOS3 TM4SF1 ZNF275 PPM1G LIFR TRPV2 PDCL CPVL AP1M1 PXMP4 HIBCH COL13A1 MYRIP RND3 APOH IL4R SOX9 ST3GAL6 RGS7BP CHEK2 PFKFB4 RNF125 TRPM4 KRT8 CERK HSD11B2 SOX2 BTG2 PDIA5 RNF144B C4BPA GCNT2 GZMA PGRMC1 ADAMTS8 KIF3B RGL1 CSTF3 GREM2 SECISBP2L CNN1 SV2C SHISA6 GRTP1 SERPINA5 TRAK1 SMAD7 ZNF264 CLCN5 KCNG3 FGF14 FAM174A DRC11 GYS1 LIPC CDCA7L ADIPOR2 TMT1A ATF7IP2 INPPL1 NDRG2 SIRPA E2F5 CPNE3 ITGB3BP MTTP SLC25A40 PRKCB NUP153 PNPO CASZ1 CLMN FBXL5 PCSK9 APOC3 CA13 PTX3 EEA1 LRIG3 NPR3 ZNF100 TNFRSF18 PLA2G7 CD55 STX1A MAF EEF1A2 TRIM69 CHRNA10 PLEKHO2 ITGA3 LAMC2 TRAM1 SYNGR3 TALDO1 ZDHHC18 GMIP SPINT1 REEP5 DTX4 ZBTB20 BMPR1B TRPM6 GFER LIN28A RBPMS ASRGL1 DAAM1 PON2 EIF4E3 PRKCQ LPAR1 DCT ABCA5 AP1M2 PPARGC1A PLCH1 TM9SF3 BTG3 CYP26A1 TOE1 TSPAN12 SLC2A3 HPRT1 GSTO2 LRRC17 BTN3A1 FHL3 NTRK3 FBXL19 CXADR PDE9A KLHDC8B PTPRG FSTL3 DOK5 DCPS SLC35A1 CKMT2 PITPNM1 PPM1H ST13 PPP2R5A FCER1G CX3CR1 RNF103 ANXA13 PRKAG2 TMTC2 ZMAT1 PIK3C2G DPP4 EDNRA FMO5 PLEKHO1 CCDC146 KIAA0513 PLCL1 S1PR2 CLU COL3A1 FILIP1 TEK SLC1A1 ZNF662 PAPLN MORC4 ALB SLC9A7 ZCRB1 PGAP3 FBLIM1 PAH ZNF449 GAST IFI27 ALDH6A1 IFITM3 RAD54B INSIG2 SH3YL1 OPTN PIGO TEX101 PRKACB DCTN4 HLA-F SLC5A6 TMEM204 ZDHHC7 TP53I3 KIF7 SLC8A1 GC TAGLN CYB5A HCN1 LONRF3 SLC7A1 SPIRE1 IRX3 HOXD10 THEM4 FAM117B KCNK13 CDK2AP2 ACSS3 OR7A5 ZAP70 YARS2 NDUFAF1 LYSMD2 ABCC3 EYA2 CBX2 FSD1L PAQR4 HMGCS1 KHDRBS3 PLEKHG3 MAGEA8 PRR15L FBXO42 CD40 FTSJ3 ADRA2C NEXN TRPC6 HSD17B2 CYB561 GK5 SLPI CCL4 SBNO2 PER2 ESYT1 SAMD3 CGNL1 WDR48 TMEM130 CDH11 TG F2RL2 TMEM144 LETMD1 POLR1D S100A4 LAMC1 RNF135 POC1B ATP6V1H RNF150 AARS2 OSMR ACOX3 POLD4 CCT6B SLC39A2 DAPK3 PHF8 KLHL31 PODNL1 HPS5 TAS2R1 PISD ANKRD35 UNG SULT2A1 CS MRPS6 HEY2 C2orf76 RGS16 MFAP3L HLA-B HS6ST1 S100A6 S100A16 HABP2 HIP1R PLSCR1 TNFRSF1A ATPAF1 FMOD ETNK2 NFIA RAPGEF5 MASTL DNTT IRF6 ETHE1 ST6GALNAC4 LCN12 CEBPD TPST1 LMOD1 ADAM19 PAX3 TRIM68 C1orf54 FKRP PCDH17 STARD10 SLC44A3 SQLE SLC39A7 DCLK2 HAP1 B4GALT4 FXYD5 RRAS ABHD15 PRDX6 SLC26A7 STYK1 PDZD8 DDX3Y PSPH DNAJB9 PHOX2B CRTC2 SOX7 RASGRP2 ALG8 PAX2 MYBL2 GAS2 RMI1 GOLT1A COL9A3 ECHS1 SLC16A6 SRM ATP6V0D1 AQP3 ENTPD3 RANGAP1 NR4A2 NNMT SLA ASPSCR1 ADAMTS5 TSC22D3 FHL5 PLEKHG1 CDC25A DIO1 TACC2 HMGCR RNF166 MAGEA1 CSF2RA S100A3 ART3 BIRC3 MARK1 DHRS7 CEP70 CCR2 PROCR COXFA4L2 SESTD1 NPR1 TTR PLA2G2A RALGPS1 TRAF5 PPARG ELMO3 APOB RERGL TSC2 FST MBOAT2 RAB3IL1 COL8A1 AQP10 TMEM45B APOM MAPK10 GLT1D1 ERP27 DIO2 WFDC2 CREG1 PKP2 ZNF513 CD3D DPH3 TMEM184B SERPIND1 PID1 ZDHHC15 IMPA2 CAPS CDKN2B TMEM154 QPCT HMGN5 COCH TPM2 PGBD1 APOF DDX11 SUN2 NELL2 NMB UNC5B DRAP1 CIRSR SLC12A8 WDR64 NPAS3 DYNC2LI1 CXCL14 CDK16 RNASE2 S100Z ELF1 LNX2 CYP4B1 FAIM FBXL13 CHRNA6 PIP5K1B C1orf74 BDKRB2 FGA LYPD1 CACNA1F RPS6KA5 HSPB1 MLANA PARVG TTYH2 CRIP1 EHF UGT8 COBL TOM1L1 KATNAL1 TRIM47 ADAMTS15 SMYD3 ENDOD1 RGS12 SCGB1A1 TLR5 PARM1 NAGA ACO1 DTX1 SLC38A6 SCNN1A UCK2 C1QTNF6 RAB9A TFCP2L1 GABRP GBP2 RAB25 AKAP13 NHLRC2 ZNRF2 ENO2 FBXO2 NRTN EFEMP1 TMEM117 ZMYM2 XDH LNX1 RPRD1A DBN1 SEMA3G PLCD3 GALNT13 AKAP9 IFNGR1 DRAM1 MMAA MBP SBSN WNT9A DDIT4 DHRS3 CNDP2 ESRP1 TNFAIP2 CD36 SH2D4A GLIPR1 MPPED2 NTRK2 BTBD7 SOX13 GFOD1 FADS3 NKAPL FOLR1 PTPN3 FOXO3 DGKB SYNJ2BP CHST11 LAPTM4A ETS2 KLHDC1 SLU7 SHOC2 CCDC15 RNASE6 TMOD1 DENND4C AHSG HOMER2 NID1 ITM2A CDC25B REXO2 AGMAT C11orf16 FCGR2A CHD7 POLD3 ACADSB CCDC30 LY96 SLC7A4 DLX5 TSHZ1 NALF1 HOXB4 GPR37 ISM1 ANGPT1 STOX1 RUNDC3B PHF11 ACP6 MAP2K1 ZNFX1 TBC1D2B WDR19 SLC36A4 DMXL1 PPL IL15RA PLLP HSPA4L PDGFRB CHRAC1 CNR1 PPP1R14B ATG7 IGFBP1 ZNF516 ELP3 ARSG MAGEC2 PNP PNRC1 TMEM163 NIPAL1 CAP2 RASAL3 MFAP2 MOGAT1 MSL2 STX19 ATP6V1G1 LMCD1 ILDR1 RAB21 CCDC85C MRPS30 P2RY13 SOD1 GCA RNASEL RELB AKR1B10 IL25 CWH43 VEGFB PDP2 ZNF138 SLC1A5 DLG2 MFSD6 TGFA KIAA0232 CKB MLPH ECM2 DEGS1 SYNE2 TNFSF14 CNTROB NALF2 EPCAM CARD16 CTNNA2 WDSUB1 CCL21 PLA2G1B C4orf36 MAP2K6 PFKFB2 SIRPB2 LY86 CTSG FBXO4 CDA ASPH AVL9 CTSB IGF1 AFTPH EDNRB TNFSF13B FAM110C IFI16 ZNF573 HDAC7 MCOLN3 GSN CCDC127 GPRIN1 RAB40B CYP24A1 ABHD14A PTPN4 TMEM43 CPLX1 TTC13 METAP1 AKR1C1 DOK2 SAT1 SIGLEC1 PFN2 SNX21 SLC35B4 IGSF11 SMPDL3A PRKX PARP9 SPAG1 PLCB1 SLC7A5 AHCYL2 SCGB1D1 MAML3 OGFOD1 ZP2 ZNF704 TBPL1 CDH3 LPAR3 HLA-DMB DERL2 TMC4 ANKS1A RFESD GPC3 C18orf21 EHD1 NEDD9 TSPAN8 CA2 AMD1 DNER TLR2 ICA1 PLAUR LONP2 STOM CXCR4 RXRA STXBP6 SPARCL1 CLEC4C FBXO21 INPP4B PIGS ZNF226 GPX1 S100A1 PASD1 NOTUM PDPN CDC14A EPAS1 UBE2G1 CITED4 ZNF808 RPS4Y1 PRMT2 SSBP2 ITM2B EFNA5 TRPC4 IRAK2 TIMP1 TMCO1 KAZALD1 SNRPB LIMA1 MCCC1 C2 UBE2E3 FRK STRBP RGMB GYPC DCAF11 AOX1 CTSA MGA CCNE2 EPB41L4B FDFT1 ISCU AGBL5 CRIPT BTAF1 DUOX1 SLC40A1 TM4SF4 FILIP1L TLE1 SLC15A1 PLXNC1 CDH15 DDO ATP6V0E2 COL1A1 ADH6 CMAS VPS33A THEMIS MRGPRF LAMA4 ACOT9 WDHD1 MECOM DDAH1 ADH1B PIK3R1 KCNA2 GAPDHS HADHB ZBED2 DCAF15 PCMTD1 SLC25A19 CPS1 KCNN3 CIDEC ISG20 PRF1 ROS1 CYB5R2 CBLC RSPO3 ARHGAP11A ANO10 HSPB6 SP8 ZNF565 AEN RANBP17 HNRNPR CP TGFB1I1 MAPK8IP2 ATP2B2 GAP43 NPTX1 SLITRK6 STAC DTX3L TM2D2 CNTN3 SH3RF2 ENPEP FAM20C SNX9 TRAPPC8 ARFIP1 KCNH6 PIR PROM1 SMAD9 SHMT1 TBX1 AGR2 TMEM132C SERPINE1 GREB1L EPC1 IL33 ITIH2 CALHM2 FAM20A IFIH1 PDLIM7 PAGE1 TAF2 DUSP23 CLSTN2 PLD6 TRDMT1 VPS13D SCCPDH SEC14L1 ATP8B4 CNN2 RRAGA PDZD2 CORO1C APOA2 TYR DUOXA1 SLC34A2 B4GALT5 LMBRD1 HSDL1 SFRP2 WWC1 MPHOSPH10 CHAF1B MYL6B KRTCAP3 ATP6V1G2 HPSE2 TPD52 ENPP3 LMBR1 DCXR AMBP CREB3L1 PCLO
Column: Table_2.xlsx-RRA-SYMBOL
Caption: shown in Figure 2B . The result of the RRA analysis was shown in **Supplementary Table 2**  Robust DEGs identified by the RRA analysis  Click here for additional data file

Genes (1515): PPP1R14B NRXN3 PFKFB2 PIK3C2G EPN3 KIT ARSG ELOVL5 PTPN3 CXADR ZNF697 FBXL5 HMGCR RNF152 FGFR4 EEIG1 LRRC1 AKR1B10 CLMN SLC39A14 PLA2G2A NTRK3 PODNL1 PILRA FAM117B IL31RA GABRA2 LYPD1 IYD NAGA TMEM163 CYP3A5 TTYH2 MCCC1 DOK2 CHAF1B C4orf36 SLC16A5 PPP1R9A METAP1 EHD2 LAMA4 CXCL14 KRTCAP3 PERP EPB41L4B ST6GALNAC1 CTNNBIP1 MFAP2 COBL SBNO2 ALPL SPOCD1 MAGEA1 TF FBLN2 ZNF513 MAP1A MRPS30 PIKFYVE PLK1 SERPINE2 STARD10 BTG3 TMEM204 HOXB3 LRP1B SHISA6 HSD11B2 CNN1 CCM2 CDCA7L WDR19 REEP6 MEGF10 CDH11 SOX13 ITM2B PHB1 EN2 FBXL19 CYBRD1 PNP NFE2 TOM1L1 FAIM SIGLEC1 NFIA RANBP17 TMEM43 EDNRA MRPS6 PNPO ANK3 TMEM141 PLA2G7 IL15RA GALNT10 SLIT2 SLC35A1 AOX1 GAL3ST1 LPAR3 FAM53B SLC9D1 NUPR1 LAMC2 ZNF275 FAM120B CACNA1F CEP152 LRRC17 DPP4 TAGAP C3 CMYA5 GCA FAM177A1 CYB5A ULK4 DDX43 MMP26 ZMAT1 DHRS7 MSX1 NME4 PPARGC1A EPHA1 GOLPH3 SOX2 PDIA5 PGBD2 C1R INSIG2 ARFGAP1 RBP1 RUFY2 EEA1 ZNF226 TMEM184B UCHL5 TEX101 ANXA13 PAX2 PPID ECM2 CWH43 NR4A2 PISD LONP2 CCL21 TNFRSF11B DUOX1 ADARB1 IFITM3 LILRA2 OCIAD2 MAOB LCP2 ZCRB1 HNRNPR MAF LITAF PARP9 CELSR1 GRIK1 CKB PDPN GSTO2 CD248 TTC13 LGR4 SOX9 MAOA WWC1 KLHL31 GREM2 TGM2 FRMD4B DGKD RYR3 PDGFRB WWC3 PLA2G4F CLDN3 NKAPL GABRP CHRNA6 KRT8 EYA2 KCNV2 RAB4A QPRT AFG2B FGF5 TRAPPC8 SH3BGRL2 TEX15 EMX2 PDCL SPON1 ANXA3 ZNF750 RNASEL RBMS2 OGFOD1 ARHGAP11A PPT1 CBX2 CDS1 AKAP19 TM2D2 DHRS11 CCDC121 TNFSF13B PPL HEY2 PIGO IL20RA F7 ITM2A CRIPT SLC44A1 SLPI UBE2G1 NEDD9 CDK2AP2 CRAT SLC41A1 C11orf16 ST6GALNAC4 LIPC RALB KIF21B OPRK1 NUP153 NIPAL1 SLC4A7 HEMGN ESR1 SCML1 ZDHHC18 TMSB10 PIGR GPR141 TIGD3 MCF2L ELF1 QPCT POPDC1 HOMER2 KHDRBS3 IGFBP1 FTSJ3 SH3YL1 MIA2 ART3 GXYLT2 CYP2A7 PKP2 PLXNC1 CBR4 NPTX1 SYNE2 KCNK13 KREMEN1 FSD1L HSPB6 TSHZ3 DCXR SLC29A2 SPAG1 PIK3R1 NT5E SMOC2 ZNF597 TM4SF4 FMOD RNASE2 CD163L1 TLR3 TMBIM1 CCDC92 TINAGL1 NUDT11 CSTF3 GATA2 MRPS2 SORBS2 ADRA2A CCDC127 SRP14 NFIB IFI35 EMILIN2 IFI16 HOXD10 PLA2G1B TNFRSF18 FXYD5 APOM CYP26A1 TMTC2 HLA-DMB CAPN6 LRIG3 BRCA2 CCDC146 UBE2E3 ELP3 FLII CPS1 CYP24A1 NRTN ARHGAP32 XPR1 UGT8 GBP2 CREG1 COL6A6 SMAD7 ACSS3 LIFR CDC25B MLANA HS6ST1 ATP6V1G2 KIF3B MEIS1 RBM38 SLC16A6 COCH TRIM2 KCNG1 TALDO1 ORAI2 SEMA3G FCER1G IFIH1 VEGFB TLE3 CCDC30 PPA2 GIMAP4 SLAIN1 SCNN1A CYP4B1 SULT2A1 PXMP4 EPCAM BTK ZFP92 THBS2 HPRT1 C1orf54 DERL2 AK7 GRTP1 SHMT1 FSTL3 ADISSP SYNJ2BP IDO1 CSRP2 SIAE DNER CGRRF1 TYR S100A4 SLC36A4 SLC15A2 CCNH BARD1 CCND3 TLR5 EDN3 ABCC6 GREB1L LCN12 TBX1 SAMD13 APOH DIO1 DGKB DDX11 SNRPB DAAM1 CD300C TFPI2 RND3 PLEKHG1 NANOG SNX30 ZNF264 RTN4IP1 KCNG3 TMEM150C ROR2 CAPN8 PLCD3 GLB1 GAS2 S100A3 ETS2 PDZD2 SERPINE1 ACOT9 PPFIA2 FOSL1 DLG2 C1orf116 ISCU SH2D4A SLC16A7 COL9A3 CS LAMB3 ZNF565 CDA RMI1 SPI1 CHD6 EIF4E3 RNF135 DTNB MAPK13 CHST11 MYRIP C6orf58 CCT6B TSPAN7 PLAGL2 TM4SF1 PABPC1L PDP2 CBLC OAZ3 CDC50B IL2RB OSBPL5 COL23A1 SERPINC1 PTGS2 ID4 IGF1 C1RL MBOAT2 TMEM101 EPHX1 GALNT13 ENOPH1 HDAC7 PLAUR SLC15A4 MAGI3 GATA3 ATP6V0E2 MYBL2 FNDC4 DUOXA1 CRB3 CDK16 ZBTB7B SQLE TMEM80 ECHS1 ZMYM2 ERN1 DENND2C ARFIP1 OTUD6B PTPRR RNF166 ADH6 AMBP MLPH SEC14L1 GLT1D1 C1QTNF6 FILIP1L RGMB TMEM117 PRKAG2 TUBB6 ZP2 PRSS1 ANGPT1 PRKCB WDR64 AP3M1 WDSUB1 DCAF15 PPM1H OR7A10 BTBD7 SCRN2 CMAS FBLIM1 RAI2 NNMT NALF2 MREG RHOD SIDT1 GORASP1 ST6GALNAC6 RTP4 MS4A6A GSR ARSD FBLN5 FGD4 PPM1G ASPH ABHD15 DLGAP1 KIF12 DRC11 TMEM45B TPST1 ITGA3 RRAGA GLIPR2 NSMCE2 ISM1 FAM174A ZNF100 CNDP2 SLC41A2 SIRPA GAST ARL4D DENND1B SOX5 HIBCH SLC44A3 KLHDC8B STX1A PLEKHO2 SCCPDH RFESD APCDD1 PDZRN3 STOX1 ATF7IP2 DCPS AP1M2 DCTN4 RUNDC3B B4GALT4 FRK AHCYL2 IMPA2 BDH1 FNDC3B RIPK3 PPP2R5A DYDC2 KBTBD11 EFEMP1 PGRMC1 SLC24A4 PGBD1 RSBN1 SERPIND1 LY96 ALPK2 MPPED2 PRMT2 LPAR1 RAPGEF5 CASP1 SERPING1 ZDHHC7 CPLX1 PCMTD1 LAMA2 TGFBR2 APLP2 ATPAF1 GNLY ZNF449 DCLK2 PRDX6 PIR FOXO3 GADD45A ZNF425 TMEM125 CTH FBXL13 SALL1 TMEM140 TIMP2 PHGDH RPS23 TM9SF3 C7orf57 RANGAP1 CRIP1 DYSF PCDH7 PAH LMBR1 RGS7BP CEACAM1 GALNTL5 ITGB3BP ANKS1A TNFAIP3 HPS5 TRAF5 MOGAT1 MXD1 EEF1A2 TPM2 MITF GLIS3 ASS1 STX18 C1orf198 TSHZ1 NUDT1 CYB5R2 PIP4K2C CKMT2 AFP HS3ST3A1 TLE1 SLC39A2 NEXN CTSG MYL6B ILDR1 LIN28A FTCD RAB21 MAML3 PLD5 HLA-A C1orf74 ZBED2 SLITRK6 HERPUD1 POP7 MAP2K6 SSBP2 CAPS ERMAP OSMR VGF EFNA1 CXCR4 PRKX MEF2A CYP4V2 ALDH6A1 ANG MAP2K1 GIMAP2 RAB33B RHAG DEAF1 ACP6 SLC25A29 DNTT ASRGL1 COTL1 ADAM23 POC1B GOLT1A HLA-DRA RNF217 RBPMS HBZ PIWIL2 CITED4 FILIP1 C2CD4A AP1M1 TMUB2 ZNF814 SLC12A8 TXNRD1 TMC5 PRKACB WNT5B CERK RNF125 NTN4 CDH15 NRCAM PHYHD1 GGCT CDC42EP1 TRPC6 APLNR FBXO4 C2 C4BPA SLC37A3 CCDC85C NUDT19 CCNE2 APOF TRPC4 TMEM130 SGK1 MAPK12 RASGRP2 HOXB6 FZD5 SLC44A4 NHLRC2 IRX1 SMAD9 NDRG2 INPPL1 ZNRF2 CLEC4C SUN2 STEAP4 ANO10 EHF PPA1 TMEM154 NDUFAF1 GYS1 CYB561 MKRN1 FGB PRR15 SLC26A7 PRR15L APCDD1L SERPINA5 RNF103 APOC3 IRF6 TRIM68 DOK5 MYL9 NPAS3 PFN2 ARL9 RARRES1 WFS1 SAT1 CASP4 GP2 SLC25A40 TST IRAK2 HORMAD2 TRPS1 TRIM47 FST EPHB3 S1PR2 SLC15A1 HOXB4 TSPAN1 DBP GC GNPDA1 TNFRSF8 HEY1 POLD3 GAP43 TG ACOX3 APOA2 ZNF589 DENND4C OFD1 LAPTM4A PTPRG RAB11FIP4 COXFA4L2 CRTC2 TSC2 CATSPERB GOLGA5 KCMF1 IFI27 COMP DBN1 AEN SP8 TAS2R1 TSTD1 STXBP6 SLC7A5 HLA-B UNG CSF1 PLCXD1 VPS13D UROC1 GPR3 GMPR GLIS2 SMPDL3A PITX1 HSPB1 GYG1 PFKFB4 CASZ1 NPR3 SLC40A1 TRPV2 SMARCD3 ZBTB20 FABP7 PLA2G15 CEP70 C5AR1 SPDEF PHF8 SYNGR3 ATP6V1A EMILIN1 RIMKLA SCGB1D1 TSPAN8 SLC22A4 SLC38A6 CNTNAP2 S100Z HAND2 WDR48 SYTL2 CTSE SLC25A19 CD55 NR3C2 PROCR NKX2-2 DHCR7 PPP1R14C FAM110C ADRA2C FBXO42 BCL3 RAB15 AGBL5 TBC1D2B EMCN FDFT1 MAGEA8 DPPA4 FGA ARHGAP9 ACRBP HSD3B7 PIGS E2F5 LAMC1 CX3CR1 MBP ADAP1 LRRN4CL FBXL17 PXK BTN3A1 C2orf76 TC2N POLR1D TMEM144 XDH CA13 PID1 MADCAM1 RAMP1 TRAK1 AARS2 HIGD1B ELMO3 UNC5B KAZALD1 RPS6KA5 TGFB1I1 DCT TSPAN4 TEK MRGPRF EPB41L3 ADK DEGS1 SCGB1A1 COL8A1 TMEM131 ASPSCR1 SLC24A3 PLEKHO1 EHBP1 TMEM132C ZNF436 SH3RF2 RXRA ADAMTS15 GCNT2 SYNPO2 PDGFRA NACC2 SLC45A3 ADAM19 COL13A1 WNT9A THEM4 CA2 ACSL5 REPS2 S100A6 SORT1 DNAJC12 PDLIM7 COX7A1 HOPX IL25 NOTUM SNAPC3 ISG20 GZMA SNX9 UBA6 SBSN DHRS3 GSN BMPR1B MFAP3L SFRP2 TRAM1 SLC35F2 COL1A2 BCKDHB OPTN HTRA1 C2orf15 ATP6V1G1 ACO1 INPP4B DDX3Y PLEKHG3 PLSCR1 HMGCS1 KCNA2 ZNF704 TIMP3 TBC1D16 CGNL1 SIRPB2 ATP6V0D1 SLC43A3 PARVG ANKRD35 HGD TTC22 VAV3 RASSF7 TAF2 PAX3 CTSA PLLP TOX3 SETX GMIP TIMM44 CLSTN2 GYPC GLYATL2 RAD54B WFDC2 ESYT1 ASGR2 HIF1AN WFDC5 OR7A5 TM7SF2 CEBPD FOLR1 TAGLN EPAS1 PLCL1 ADAM22 SLC22A5 ZNF573 MCOLN3 MDH1B C18orf21 EHD1 MAP1LC3C FMO5 NELL2 COL1A1 DRC9 DFFB SLC1A1 TM4SF18 P2RY13 MGP RERGL L3MBTL4 MSX2 MKX USP9Y CD36 ADA PASD1 KIF7 GRIA3 RAB40B ZCCHC24 TMC4 TSPAN11 ABCA5 TNF MPZL2 ZNF662 RNF31 PTPN4 FBLN1 LNX1 ZNF138 EAF2 FGF14 RPH3AL ZNF185 PRKCQ AP1S1 HIVEP2 DTX1 NLRC5 FERMT2 PEX11G ANAPC4 PTK2 DLX5 KIAA0232 C1orf162 S100A1 FAM20A ADH1B CARD16 PRF1 SNX21 ACADSB COL3A1 AIMP1 PLCB1 CNTROB GPR160 SSX1 SCGB1D2 DCDC2 IRX3 TMOD2 TPD52L1 NAPEPLD AGTRAP MASTL ATG7 ENO2 DSTN ZNF497 DRAP1 NPR1 RGL1 FBXO21 AQP3 DNAH14 ETNK2 DYNC2LI1 FAT1 FAM185A ENTPD3 TOE1 CPXM1 IFI27L2 CHRM4 CD69 APOB KBTBD3 DAPK3 EFNA5 TFPI OAS2 TMEM92 FBXO28 GPC3 SELL ZNF414 SLU7 PITPNM1 ZNF34 HADHB HCK LTBR CLASP2 CILP EPC1 LYSMD2 HKDC1 MMP7 TBC1D2 DUSP23 PHF11 DLX6 REXO2 LARP6 SNTB1 LIX1 FOXA3 SLC35B4 IL33 DIO2 SV2C MPHOSPH10 NLRP5 ATP2B2 ZNF516 ST13 CTNNA2 MECOM MAN2B2 PLEKHF2 SCG2 IDH1 ZNF280B SLC39A7 IGFBP4 AKAP13 PLCH1 IGSF11 SLC6A12 TNFRSF1A HPSE2 LETMD1 GFOD1 MSL2 NKPD1 NID1 MAGEA6 TLR2 ROS1 CDC25A CP CD3D ELF3 SGPP2 CD81 DCAF11 ATP6V1H CSF2RA HAP1 GPRIN1 HSD17B2 CD33 MDFIC STYK1 ENDOD1 HLA-DOB ZNF836 ERP27 NTRK2 CNR1 SPSB1 TSC22D3 TRPM6 PICK1 CORO1C UBE2D2 ADAMTS5 SLA THEMIS TRDMT1 GLIPR1 FRAT2 ADAMTS9 GJB6 GPR37 PCDH17 FBXO2 GAA ARAP2 PNRC1 CPVL SLC8A1 PIP5K1B IKZF2 SFTA2 LIMS1 PDXDC1 PCSK9 PHF19 HSDL1 IL4R CAP2 FERMT3 GAPDHS CLNK NALF1 DPH3 ADAMTS8 CNKSR3 SLC9A7 SAMD3 PAPLN USP53 LYPLAL1 KIAA0513 MAPK10 TM7SF3 MERTK RPS4Y1 LONRF3 FHL5 EYA1 CD40 SESTD1 DUSP5 SMYD3 CCR2 LYAR SLC35B3 PGAP2 RNASE6 PARM1 DACT2 KCNH6 GGT5 CCDC15 DLG5 APOA1 TRIM69 RELB TMEM9B RAB9A CDC42SE2 GPX3 UCK2 HCN1 CNN2 IRF1 WDHD1 KLHDC1 CLCN5 PLD6 CHRNA10 PHOX2B DDIT4 DRAM1 IER5 FMNL2 DDAH1 RRAS2 NMB FGG AMD1 TPD52 AFTPH DDO DNAJB9 DTX3L IDI1 STRBP PINX1 VSIG4 VPS37A MFSD11 TNFAIP2 TMEM51 POLD4 GRAMD1C DMXL1 RXFP1 PER2 CDC14A SLC14A1 CREB3L1 FBXL22 CDYL2 COLEC11 PSPH RGS12 PAEP PROM1 F2RL2 SOCS3 RDH10 ZDHHC15 TNS1 CA9 MYD88 AGR2 VPS37B SMTN PROS1 RNF144B CTBP2 CIDEC ANKRD55 RRAS PALM SLC1A5 ASB9 MID2 BDKRB2 LMBRD2 MACROD2 SSTR1 RNF150 SPARCL1 ESRP1 SRM ME3 TMCO1 MGA CHRAC1 ARRDC4 ERMP1 PGM5 CHD7 ACADL ZNFX1 ABCG1 NTS S100A16 STOM CTSB ST3GAL6 CCDC80 MAP2K3 B4GALT5 MFSD6 PITPNM3 ADIPOR2 LNX2 BIRC3 HSPA4L ITIH2 GOLGB1 PAQR4 PHLDB2 RSPO3 STAC FKRP ZNF808 AGMAT TACC2 HTRA2 RASAL3 JDP2 SOX17 TFB1M SLC5A6 TTR AHSG CPNE3 TSPAN13 FHL3 SGCD LHX8 VAMP2 NAV2 SLC34A2 AKR1C1 FRYL PAPSS1 RIGI SHOC2 MYO5B POLR3G NDN KCNN3 SPINT1 MORC4 GPX4 LIMA1 TMEM86A LMCD1 ABHD14A CDH3 GK5 PDE9A RHOU PGR HABP2 PAM FAM124B LMOD1 ZNF442 TRPM4 HHEX CCL4 FCGR2A FOLR2 ENTREP1 EMP3 HOXB7 MMAA PGAP3 GLUL YARS2 ATP8B4 TGFA CLU IFNGR1 NANOS3 VEGFA TBPL1 HIP1R TFCP2L1 CIRSR MTTP AQP10 CNTN3 DUSP22 GPX1 MUC16 MAPK8IP2 CDC14B GPBAR1 TNFSF14 RNF144A RHOBTB3 LY86 CDKN2B GFER PON2 SERPINA7 AVL9 SLC26A4 TP53I3 DOK1 TSPAN12 NCAPG2 HOOK1 RGS16 ENPEP CLDN10 GNG11 SOD1 PPARG DTX4 FAM20C HOXB5 SCRG1 BTG2 SLC35A3 FHL2 MARK1 ABCC3 REEP5 FRAS1 SPIRE1 ALB FZD1 SOD2 TCN1 ENPP3 ITGA4 HMGN5 CHEK2 SOX7 NEBL BANK1 RAB25 PTX3 TYMP ZAP70 ICA1 PELI1 RPRD1A TIMP1 TTC39C TET2 SECISBP2L PCLO TMOD1 HPN MAGEC2 ENPP4 PDZD8 STX19 SHISA2 MUC1 ITGA6 ZNF776 AGPS RAB3IL1 SLC2A3 PAGE1 LLGL2 SLC7A4 BAG5 ARV1 EDNRB RALGPS1 BTAF1 KATNAL1 ALG8 ETHE1 CTSW VPS33A CALHM2 LMBRD1 SULF1 HLA-F MYADM AKAP9 SLC7A1 FADS3 ACTG2 TMT1A
Column: Table_2.xlsx-RRA-Name
Caption: shown in Figure 2B . The result of the RRA analysis was shown in **Supplementary Table 2**  Robust DEGs identified by the RRA analysis  Click here for additional data file

Genes (99): ACOX3 ALDH6A1 MPHOSPH10 HIBCH MLANA EYA1 CD69 PLCB1 ALB MEIS1 IDH1 DCT LMOD1 ATP6V0D1 NR4A2 APOA2 SLC15A4 ACO1 HS6ST1 ANK3 EEIG1 DPH3 CNTN3 GC GPX3 GORASP1 EDNRA RGMB ACOT9 LAMC1 CREB3L1 C4BPA HAND2 ADA APOC3 ST6GALNAC1 LMBR1 GGT5 SH3YL1 TPD52 RXRA FGG C2 FST ABCC3 MUC1 HMGCS1 SCNN1A ADAMTS8 LPAR1 FRAT2 IDI1 PIP5K1B SMAD7 AFP ICA1 EPCAM HOXB6 SQLE ANG PAX2 MRPS2 NNMT ACTG2 CD36 CNDP2 MYL9 HOXB4 ACSS3 PTPN3 GAST ATG7 GLT1D1 ASRGL1 BTK ASS1 GNG11 ALPL COL3A1 MAP2K6 PIR CLU HMGCR LAMB3 SOD2 COL1A1 LAMA4 HOXB7 CD40 CSRP2 MAGEA1 ELF3 CTNNA2 ESR1 DNAJB9 CCND3 PNP ATP6V0E2 EMX2
Column: Table_4.xlsx-PPI_interaction-node1
Caption: 174 edges ( Figure 4 ). The interactions of the proteins were shown in **Supplementary Table 4**  PPI interactions  Click here for additional data file

Genes (108): TNFRSF1A DPP4 TAGLN SMAD7 HOXB6 MUC16 ALDH6A1 FGG LONP2 CPS1 GC TYR ATP6V0D1 TXNRD1 PAEP HDAC7 VPS37B SOX17 PLCD3 PLCB1 LAMC2 IDH1 CRTC2 ATP6V0E2 PPP2R5A LAMC1 LPAR3 MYL9 HIBCH CD69 LMOD1 XDH SMAD9 TF ZBTB20 HABP2 SULF1 TPD52 HMGCS1 SOD2 TLR2 PICK1 GLT1D1 SQLE IDI1 GGT5 TPD52L1 SLC7A4 MEIS1 LAMB3 TGFB1I1 RGMB MAP1LC3C APOA2 ELP3 ACSS3 SLC15A4 TSC22D3 PIWIL2 SPON1 MAP2K6 NME4 FST PTPRG MUC1 MRPS2 ESR1 ZP2 ASS1 MLANA CD40 CD55 LPAR1 ATP6V1G1 HSD11B2 EPCAM HERPUD1 NEBL PNRC1 SAT1 PKP2 COL1A1 SALL1 PTGS2 COLEC11 TTR HOXB7 RXRA SP8 XPR1 RRAS TYMP CDKN2B TM7SF2 PLAUR CLU APOC3 NELL2 PINX1 PLCH1 PROM1 TGFA GPX3 COL3A1 ALB PAX2 NTS PNP
Column: Table_4.xlsx-PPI_interaction-node2
Caption: 174 edges ( Figure 4 ). The interactions of the proteins were shown in **Supplementary Table 4**  PPI interactions  Click here for additional data file

Genes (160): SOX17 ASS1 IDI1 ATP6V1G1 PLCB1 ATP6V0E2 EPCAM HOXB6 RRAS XPR1 TPD52L1 ABCC3 SULF1 ADAMTS8 LONP2 PPP2R5A XDH PKP2 SOD2 TGFB1I1 HDAC7 CD36 PLCD3 MAP1LC3C SLC15A4 MRPS2 IDH1 ADA SAT1 ACO1 CSRP2 MAGEA1 COL3A1 TSC22D3 EYA1 DPP4 RXRA GORASP1 APOA2 ACTG2 GLT1D1 ACSS3 ACOX3 SCNN1A HAND2 LMBR1 LPAR1 PIR MUC1 DPH3 NR4A2 NTS PIP5K1B CNTN3 MYL9 SQLE PNRC1 GNG11 CLU LMOD1 ATG7 CD69 ELF3 ALDH6A1 BTK ELP3 LAMA4 MEIS1 TYMP HABP2 PICK1 DNAJB9 CD55 SALL1 TM7SF2 FRAT2 CD40 EDNRA ANK3 RGMB CPS1 EMX2 CTNNA2 ESR1 HERPUD1 NELL2 NEBL APOC3 ACOT9 ALB COL1A1 PLAUR ICA1 TYR SP8 PTPN3 HMGCS1 PIWIL2 PAX2 ST6GALNAC1 HS6ST1 CRTC2 CCND3 CDKN2B SPON1 SLC7A4 ZBTB20 PROM1 FGG TTR AFP GC HOXB7 NME4 TPD52 TGFA EEIG1 SMAD7 DCT SH3YL1 GPX3 HIBCH LAMB3 HOXB4 CNDP2 LAMC1 CREB3L1 SMAD9 COLEC11 TAGLN VPS37B FST C4BPA GGT5 PAEP PNP PTPRG MAP2K6 PINX1 MPHOSPH10 NNMT ASRGL1 MUC16 ANG LAMC2 MLANA PTGS2 C2 GAST HSD11B2 ZP2 PLCH1 LPAR3 ATP6V0D1 HMGCR ALPL TLR2 TXNRD1 TNFRSF1A TF
Column: Table_5.xlsx-cytohubba-node_name
Caption: MCC, DMNC, EPC, and Degree methods, respectively. Results of the CytoHubba are listed in **Supplementary Table 5**  Results of the CytoHubba  Click here for additional data file

Paper: PMC8859149
